Paper: PMC11518715
Source: Rummagene, which extracts columns of genes from supplementary tables. Genes are given as human symbols even where the study used another organism, and not in the table's order.

Column: fped-12-1413096.nxml-Table_3-Gene
Genes (12): TPM3, RYR3, TNNT1, TPM2, LMOD3, KBTBD13, KLHL40, ACTA1, CFL2, NEB, RYR1, KLHL41
